Paper: PMC4055120
Gene lists read by software from the paper's tables and supplementary files (Rummagene). Names were converted to human gene symbols, whatever the organism studied; row order is not kept.

Column: scrt395.pdf-2-Gene
Genes (12): SDHA ACTB CD86 CD40 HPRT1 TUBA4A IDO1 UBC HGF RPL32 GAPDH CD80
